Paper: PMC3733613 (part 3 of 3)
Source: Rummagene, which extracts columns of genes from supplementary tables. Genes are given as human symbols even where the study used another organism, and not in the table's order.

Column: 1479-5876-11-177-S2.xls-GSEA_BiologicalProcess_Dementia-Unnamed_0; 1479-5876-11-177-S1.xls-GSEA_Pathway_Analysis_Dementia-Unnamed_0
Caption: of hormone-related regulatory gene sets in GO biological process annotations (Additional files 1 and **2**)  Additional file 2Analysis of dementia-related proteins for GO biological processes enrichment. Results of GSEA GO (Biological Process) analysis again point to subtle hormone-dependent biological processes. Description: Result table of GSEA GO biological process analysis on the list of literature-derived genes/proteins  Click here for file
Genes (1782): A2M, AAAS, AADAT, AATF, ABAT, ABCA1, ABCA4, ABCA7, ABCB1, ABCB10, ABCB11, ABCB7, ABCC1, ABCC4, ABCC5, ABCG2, ABCG5, ABR, ACACB, ACADM, ACAT1, ACE, ACE2, ACHE, ACKR1, ACLY, ACO1, ACOT7, ACP2, ACR, ACRV1, ACSM1, ACSS2, ACTB, ADA, ADAM10, ADAM17, ADAM22, ADAM28, ADAMTS13, ADAMTS2, ADCY1, ADCY2, ADCY4, ADCY5, ADCYAP1, ADD3, ADGRL1, ADGRL2, ADI1, ADIPOQ, ADNP, ADORA1, ADORA2A, ADRA1B, ADRA1D, ADRA2A, ADRA2C, ADRB1, ADRB2, ADRB3, AFM, AFP, AGER, AGO2, AGPS, AGT, AGTR1, AGTR2, AHR, AHSG, AICDA, AIF1, AKAP13, AKAP4, AKR1C3, AKR7A2, AKR7A3, AKT1, ALB, ALCAM, ALDH16A1, ALDH18A1, ALDH2, ALDH7A1, ALDH9A1, ALDOA, ALDOC, ALK, ALOX12, ALOX15, ALOX5, ALPL, ALS2, AMACR, AMBP, AMY1A, AMY2A, ANG, ANGPT1, ANGPT4, ANPEP, ANXA2, ANXA5, AP2B1, APAF1, APBA1, APBB1, APCS, APEH, APEX1, APH1A, APLP1, APLP2, APOA1, APOA2, APOA4, APOA5, APOB, APOC1, APOC2, APOC3, APOD, APOE, APOH, APOL1, APP, APTX, AQP4, AR, ARFGEF1, ARHGEF16, ARNT, ARSA, ARSB, ASPA, ASPM, ASPN, ASPSCR1, ASS1, ATF4, ATF6, ATG10, ATG12, ATG5, ATG7, ATG9B, ATIC, ATM, ATN1, ATP13A2, ATP1A2, ATP2B3, ATP6V0E2, ATP7B, ATPAF2, ATXN1, ATXN10, ATXN2, ATXN3, ATXN7, AVP, AVPR1B, AVPR2, AZGP1, B2M, B3GAT1, BAAT, BACE1, BACE2, BAD, BAG1, BAG3, BAK1, BANK1, BAX, BBS2, BCHE, BCL2, BCL2A1, BCL2L1, BCL2L11, BCL3, BCR, BDNF, BECN1, BFSP1, BGN, BIN1, BIRC3, BIRC6, BLMH, BMAL1, BMP2, BMPER, BNIP3, BRCA1, C1QB, C1S, C3, C4A, C4B, C5AR1, C9orf72, CA1, CA2, CA3, CABIN1, CACNA1A, CACNA1B, CALB1, CALB2, CALCA, CALCOCO1, CALCOCO2, CALM1, CALR, CALU, CAMK1, CAMK2G, CANT1, CAP1, CAPN10, CAPN2, CARTPT, CASK, CASP1, CASP10, CASP2, CASP3, CASP4, CASP6, CASP7, CASP8, CASP8AP2, CASP9, CAST, CAT, CAV3, CAVIN2, CBL, CBLN1, CBR1, CBS, CCDC62, CCIN, CCK, CCL11, CCL17, CCL2, CCL22, CCL28, CCL3, CCL3L3, CCL4L2, CCL5, CCL7, CCL8, CCN2, CCNA2, CCNB1, CCND1, CCND3, CCNG1, CCNT1, CCR1, CCR2, CCR3, CCR5, CCR7, CCR8, CCS, CD163, CD2, CD200, CD226, CD28, CD2AP, CD34, CD36, CD38, CD4, CD40, CD40LG, CD44, CD46, CD55, CD58, CD59, CD6, CD63, CD68, CD69, CD79A, CD8A, CD99, CDC25B, CDH13, CDH2, CDH3, CDH4, CDH5, CDIPT, CDK4, CDK5, CDK5RAP2, CDK9, CDKN1A, CDKN1B, CDR2, CDT1, CEBPA, CEBPB, CEBPG, CELF1, CELSR2, CETP, CFB, CFH, CFI, CFL1, CFP, CFTR, CH25H, CHAT, CHDH, CHGA, CHGB, CHI3L1, CHIT1, CHL1, CHM, CHMP2B, CHRDL1, CHRFAM7A, CHRM1, CHRM2, CHRNA3, CHRNA4, CHRNA7, CHST3, CHUK, CIAO3, CIITA, CILK1, CISH, CKB, CKM, CKMT1B, CLASRP, CLDN3, CLDN5, CLINT1, CLN3, CLN5, CLN6, CLN8, CLOCK, CLSTN1, CLSTN2, CLU, CMKLR2, CNBP, CNDP1, CNGA3, CNMD, CNP, CNR1, CNR2, CNTF, CNTFR, CNTN1, CNTN2, COL18A1, COL4A1, COL6A1, COLQ, COMT, COPE, CORT, CP, CP20, CPE, CPM, CPS1, CR1, CRAT, CRB1, CREB1, CREB3L1, CREBBP, CRH, CRHBP, CRHR1, CRHR2, CRIPTO3, CRP, CRY1, CRY2, CRYAB, CRYZ, CS, CSF1, CSF1R, CSF2, CSF3, CSN1S1, CSN3, CSNK1D, CST3, CST6, CST7, CSTB, CTBP1, CTH, CTNNA1, CTNNA3, CTNNB1, CTRL, CTSB, CTSC, CTSD, CTSE, CTSG, CTSH, CTSK, CTSO, CTSS, CX3CL1, CX3CR1, CXCL1, CXCL10, CXCL11, CXCL12, CXCL5, CXCL8, CXCL9, CXCR2, CXCR3, CXCR4, CXCR6, CYBA, CYBB, CYCS, CYLD, CYP11A1, CYP19A1, CYP1A2, CYP21A2, CYP26A1, CYP27A1, CYP2B6, CYP2C19, CYP2C9, CYP2D6, CYP3A4, CYP46A1, DAD1, DAG1, DBH, DBI, DBN1, DBT, DCD, DCN, DCT, DCTN1, DCUN1D1, DCX, DDC, DDIT3, DDX41, DDX53, DEFB1, DES, DHCR24, DHCR7, DHDDS, DHFR, DIABLO, DKK1, DLD, DLG2, DLG4, DLL1, DLL3, DLST, DMD, DMPK, DMTN, DNAI1, DNAJB1, DNAJB6, DNAJC5, DNAL1, DNALI1, DNASE1, DNER, DNM1, DNM2, DNMBP, DNMT3B, DNTT, DOCK3, DPEP1, DPP4, DPP7, DPPA2, DPYD, DPYSL2, DPYSL4, DPYSL5, DRD1, DRD2, DRD3, DRD4, DRD5, DSCAM, DST, DSTN, DUSP1, DUSP26, DUSP3, DUT, DYRK1A, DYSF, E2F1, EARS2, ECE1, ECE2, ECI1, ECI2, EDA, EDC4, EDN1, EDN3, EDNRB, EED, EFHD1, EFS, EGF, EGFR, EGR1, EIF2AK2, EIF2AK3, EIF2AK4, EIF2B1, EIF2B2, EIF2B5, EIF2S1, EIF2S2, EIF4A1, ELANE, ELAVL1, ELF3, ELK3, ELN, ENAH, ENDOG, ENG, ENO1, ENO2, ENO3, ENPP2, ENTPD5, EP300, EPHA4, EPHB2, EPM2A, EPO, EPOR, EPRS1, EPS8, ERAS, ERBB4, ERG, ERN1, ESCO2, ESD, ESR1, ESR2, ETS2, ETV2, ETV3, EXT1, EXT2, EXTL3, F11R, F13A1, F2, F2R, F2RL1, F3, F5, F7, F8, FAAH, FABP3, FABP4, FABP5, FADD, FANCC, FANCD2, FARP2, FAS, FASLG, FASTK, FAU, FBF1, FBL, FBLN1, FBLN5, FBN1, FBXO7, FBXW7, FCER2, FES, FEZ2, FGA, FGB, FGF1, FGF2, FGF9, FGFR2, FGFR3, FH, FHL1, FKBP4, FKBP8, FLNA, FLNC, FMR1, FN1, FOLH1, FOLR1, FOS, FSCN1, FSHB, FSHR, FTH1, FTL, FURIN, FUS, FUT1, FUT2, FUT4, FXN, FXYD5, FYN, G6PC1, G6PD, GAA, GAB1, GAB2, GABRA5, GAD1, GAD2, GAL, GAL3ST1, GALC, GALNS, GALNT2, GALT, GAN, GANC, GAP43, GAPDH, GART, GAST, GBA1, GBE1, GC, GCG, GCH1, GCLC, GCLM, GDF5, GDI1, GDNF, GEM, GFAP, GGPS1, GGT1, GH1, GHRH, GHRL, GIP, GJA8, GJB1, GLA, GLB1, GLG1, GLO1, GLP1R, GLRA3, GLS, GLUL, GNAS, GNE, GNG12, GNLY, GNPTAB, GNRH1, GNS, GOLGB1, GOT2, GP6, GPC1, GPC3, GPC6, GPI, GPR15, GPR83, GPT, GPX1, GPX3, GREM1, GRHL3, GRIA1, GRIA4, GRIK1, GRIN1, GRIN2A, GRIN2B, GRIN2C, GRINA, GRK2, GRK3, GRK5, GRM1, GRM4, GRM5, GRN, GRP, GRPR, GSK3A, GSK3B, GSN, GSR, GSTO1, GSTZ1, GTF2IRD1, GUSB, GYPE, GZMB, GZMM, H2AX, H6PD, HAAO, HAP1, HAS1, HBA1, HBB, HBG2, HCFC1, HCK, HCN1, HCRT, HCST, HDAC1, HDAC3, HDAC4, HDAC6, HECTD2, HEXA, HEXB, HEY1, HEY2, HFE, HGF, HIF1A, HINT1, HLA-C, HLA-DRB1, HLA-G, HM13, HMBS, HMGB1, HMGCR, HMGN4, HMOX1, HMOX2, HOMER3, HOXB2, HP, HPSE, HPX, HRAS, HRH3, HRNR, HS3ST3B1, HSD11B1, HSD17B13, HSD17B6, HSD17B7, HSH2D, HSP90B1, HSPA1A, HSPA5, HSPA8, HSPB1, HSPBP1, HSPD1, HSPE1, HSPG2, HTR1A, HTR1B, HTR1D, HTR1E, HTR1F, HTR2A, HTR2C, HTR3A, HTR4, HTR6, HTR7, HTRA2, IAPP, ICAM1, ICAM2, ICAM3, ICMT, ID1, IDE, IDH1, IDS, IDUA, IFIT1, IFNA1, IFNA10, IFNA2, IFNA6, IFNB1, IFNG, IFT74, IFT88, IGF1, IGF1R, IGF2, IGF2R, IGFBP1, IGFBP2, IGFBP3, IGFBP6, IL10, IL11, IL12A, IL12B, IL15, IL16, IL18, IL18BP, IL1A, IL1B, IL1R1, IL1R2, IL1RN, IL2, IL27RA, IL2RB, IL3, IL31RA, IL4, IL5, IL6, IL6R, IL6ST, IL7, IMPA1, INA, INPP5D, INPPL1, INS, INTS12, IQCB1, IREB2, IRS1, IRS2, ISG15, ITGA4, ITGAL, ITGAM, ITGAX, ITGB1, ITGB2, ITGB3, ITIH1, ITK, ITM2B, ITPR1, IVD, JAG1, JAK1, JAK2, JAM3, JPH3, JUN, KANSL1, KARS1, KCNA1, KCNA4, KCNA6, KCNC3, KCNIP3, KCNJ13, KCNQ2, KCNQ3, KCNQ5, KDR, KEL, KIAA1217, KIDINS220, KIF24, KIF2B, KIF5B, KIT, KITLG, KL, KLF4, KLF6, KLK1, KLK11, KLK3, KLK6, KLK7, KLK8, KMO, KMT2A, KNG1, KRT18, KRT20, KRT31, KRT7, KYAT1, KYNU, L1CAM, L2HGDH, LAMP1, LAMP2, LAMTOR5, LAP3, LAPTM4A, LARS1, LBP, LCAT, LDB3, LDHA, LDHC, LDLR, LEF1, LEP, LGALS4, LGI1, LGMN, LHB, LIAS, LIF, LIG4, LIMS1, LIN9, LIPA, LIPE, LMAN1, LMNB1, LNP1, LOX, LOXL1, LPA, LPL, LPO, LRP1, LRP1B, LRP5, LRP8, LRPAP1, LRRK2, LRRTM3, LSS, LTA, LTF, LTK, LY6E, LYN, LYST, LYZ, LZTS1, M6PR, MAB21L1, MAGEC2, MAGEE1, MAN1C1, MANBA, MAOA, MAOB, MAP1A, MAP1B, MAP1LC3A, MAP2, MAP2K1, MAP2K2, MAP2K3, MAP2K4, MAP2K6, MAP3K11, MAP3K13, MAP3K14, MAP3K5, MAP4, MAPK1, MAPK13, MAPK14, MAPK3, MAPK8, MAPK8IP1, MAPK9, MAPKAP1, MAPKAPK2, MAPT, MARCKS, MARVELD1, MAS1, MASP2, MATN3, MB, MBL2, MBP, MCF2, MCPH1, MDFI, MDH2, MDK, MEA1, MECOM, MECP2, MELTF, MEOX2, MET, MFGE8, MGAM, MGLL, MGP, MIB1, MIF, MIXL1, MLC1, MLXIPL, MMACHC, MMD, MME, MMP1, MMP12, MMP14, MMP2, MMP3, MMP7, MMP9, MMRN1, MMUT, MOS, MPG, MPI, MPO, MRC1, MRE11, MRPL22, MSI1, MST1R, MSX1, MT-ATP6, MT3, MT4, MTDH, MTHFD1L, MTHFR, MTHFS, MTM1, MTOR, MTR, MTRR, MTX1, MUC1, MUC16, MUC5AC, MVD, MYBPC1, MYC, MYD88, MYH2, MYLK, MYOCD, MYOT, NAA10, NAGLU, NAIP, NAT2, NCAM1, NCF1, NCF2, NCOA1, NCS1, NCSTN, NDEL1, NDUFA1, NDUFB6, NDUFV1, NECTIN1, NECTIN2, NEDD9, NEFH, NEFL, NES, NEUROG1, NF1, NF2, NFATC1, NFATC2, NFATC4, NFE2L2, NFIC, NFKB1, NFKBIA, NGB, NGFR, NGLY1, NHLRC1, NID1, NIPA1, NMBR, NMNAT1, NMNAT3, NNT, NOS1, NOS3, NOTCH1, NOTCH3, NOTCH4, NOVA1, NOVA2, NOX1, NOX4, NPAS2, NPAS3, NPC2, NPEPPS, NPLOC4, NPM1, NPPA, NPPB, NPR1, NPS, NPTX1, NPTX2, NPTXR, NPY, NR1D2, NR1H2, NR2F1, NR3C1, NR3C2, NR4A1, NR4A2, NR5A1, NRCAM, NRG1, NRGN, NRM, NRP1, NRTN, NSF, NT5E, NT5M, NTF3, NTRK1, NTRK2, NTRK3, NTS, NUB1, NUBP2, NUCB1, NUCLEOLIN, NUMBL, NUP214, OAS1, OAT, OCLN, OGA, OGDH, OGT, OLIG2, OLR1, OMD, OPCML, OPN1MW, OPN1SW, OPRD1, OPRK1, OPRL1, OPRM1, OPTC, OSCAR, OSM, OSTF1, OTC, OTUB2, OXCT2, OXGR1, OXT, P4HB, PACS1, PADI2, PAEP, PAFAH1B1, PAFAH1B3, PAH, PAM, PANK2, PARK7, PARP1, PAWR, PCBP3, PCNA, PCNT, PCOLCE, PCSK1N, PCSK5, PCSK6, PCSK7, PCSK9, PDC, PDCD7, PDE1A, PDE3B, PDE4A, PDE4D, PDE5A, PDGFB, PDGFRB, PDIA6, PDLIM5, PDP1, PDYN, PEBP1, PECAM1, PELI1, PENK, PEPE, PER1, PER2, PER3, PFKFB1, PGAM1, PGC, PGF, PGLS, PGM1, PGM5, PGPEP1, PGR, PHB1, PHF1, PHF6, PHGDH, PHLDA2, PHYH, PI3, PICALM, PICK1, PIK3C2A, PIK3CG, PIN1, PINK1, PIR, PITRM1, PKM, PKNOX1, PLA2G6, PLA2G7, PLAT, PLAU, PLAUR, PLCB1, PLEKHG4, PLG, PLK2, PLP1, PLS3, PLTP, PML, PNKD, PNLIP, PNMA2, PNMT, PNOC, POFUT1, POLA1, POLB, POLG, POLG2, POLI, POMC, PON1, POR, POU3F2, POU3F3, POU5F1, PPA1, PPAN, PPARA, PPARD, PPARG, PPARGC1A, PPAT, PPBP, PPM1A, PPP1R10, PPP1R7, PPP1R9B, PPP2R2B, PPT1, PRDX2, PRDX6, PREP, PRF1, PRICKLE1, PRKCA, PRKCD, PRKCE, PRKCG, PRKCZ, PRKD1, PRKG1, PRKN, PRL, PRND, PRNP, PROC, PROM1, PRPF6, PRTN3, PSAP, PSAT1, PSEN1, PSEN2, PSENEN, PSMB8, PSMC1, PSMC6, PSMD9, PSME1, PSME3, PSPH, PSRC1, PTAFR, PTCRA, PTEN, PTER, PTGDS, PTGER1, PTGER3, PTGER4, PTGIS, PTGS1, PTGS2, PTH, PTHLH, PTK2, PTK2B, PTP4A2, PTPA, PTPN1, PTPN11, PTPN4, PTPN5, PTPN6, PTPRC, PTPRF, PTX3, PURA, PXN, PYHIN1, PYY, QDPR, QPCT, RAB3A, RAB5A, RAB7B, RAC2, RACK1, RAD50, RAF1, RALGPS2, RAP1GDS1, RAPGEF3, RAPGEF4, RAPGEF5, RAPH1, RASIP1, RB1, RBM23, RBM4, RBP4, RCN1, REEP5, REG1A, RELA, RELN, REN, RENBP, REST, RGSL1, RHAG, RHO, RHOB, RICTOR, RIGI, RNF111, RNF34, RNH1, RNPS1, RPH3A, RPLP0, RPS2, RPS27, RPS27A, RPSA, RRM1, RRM2, RSPO2, RTN4, RTN4R, RYR1, S100A7, S100A8, S100B, SAA1, SACS, SAG, SAGE1, SCD, SCG2, SCG3, SCG5, SCN11A, SCN1A, SCP2, SDC1, SDC2, SDHC, SEL1L, SELE, SELENON, SELL, SELP, SERINC3, SERPINA1, SERPINA3, SERPINA5, SERPINA6, SERPINB1, SERPINB2, SERPINB3, SERPINB9, SERPINC1, SERPIND1, SERPINE1, SERPINE2, SERPINF1, SERPINF2, SERPING1, SERPINI1, SET, SETD1A, SFTPC, SFTPD, SGCG, SGO1, SGSH, SH2B3, SHANK1, SHANK3, SHBG, SHC1, SHC2, SIAE, SIAH1, SIGLEC1, SIRT1, SIRT2, SKAP2, SLC17A5, SLC17A6, SLC17A7, SLC18A2, SLC18A3, SLC19A1, SLC1A2, SLC1A3, SLC20A2, SLC22A5, SLC24A3, SLC25A1, SLC25A18, SLC25A3, SLC25A39, SLC25A4, SLC25A46, SLC25A5, SLC2A1, SLC2A3, SLC2A5, SLC30A3, SLC4A1, SLC4A3, SLC5A1, SLC5A3, SLC5A7, SLC6A2, SLC6A3, SLC6A4, SLC7A11, SLC7A7, SLC9A1, SMAD2, SMAD3, SMAD4, SMARCAL1, SMC2, SMG1, SMN1, SMPD1, SMPD2, SMU1, SMUG1, SNAI1, SNAP23, SNAP25, SNAP91, SNCA, SNCAIP, SNCB, SNCG, SNRPN, SOCS3, SOD1, SOD2, SOD3, SON, SORL1, SORT1, SOX2, SP1, SP6, SPAG9, SPAM1, SPARCL1, SPAST, SPEN, SPG11, SPG21, SPP1, SPPL2A, SPPL2B, SPTBN2, SPTLC1, SQSTM1, SRA1, SRC, SREBF1, SREBF2, SREK1, SRF, SRI, SRP54, SRRM2, SRSF1, SRSF11, SRSF3, SRSF6, SRSF9, SSB, SSBP1, SST, SSX5, ST13, ST3GAL4, ST6GALNAC4, STAP2, STAT1, STAT2, STAT3, STAT5A, STAT5B, STATH, STAU1, STC1, STH, STIP1, STS, STX2, STYK1, SULT1A1, SULT1E1, SUMO1, SUOX, SV2A, SYN1, SYN2, SYNJ1, SYNPO, SYP, TAAR5, TAAR6, TAC1, TAGLN, TAGLN3, TANC2, TARBP2, TARDBP, TBC1D1, TBCA, TBCE, TBP, TBX1, TCAP, TCF23, TCF7L2, TDO2, TDP1, TECTA, TF, TFAM, TFAP2A, TFE3, TFPI, TFRC, TG, TGDS, TGFA, TGFB1, TGFB2, TGFB3, TGFBR1, TGFBR2, TGM2, TGM7, TH, THAP10, THBD, THBS1, THOP1, THRA, THY1, TIMELESS, TIMM13, TIMM8A, TIMP1, TIMP2, TIMP3, TIMP4, TIRAP, TJP1, TJP2, TK2, TLE4, TLE5, TLR2, TLR4, TMEFF1, TMEM106B, TMEM11, TMEM147, TNC, TNF, TNFRSF10A, TNFRSF10C, TNFRSF11A, TNFRSF11B, TNFRSF13B, TNFRSF1A, TNFRSF1B, TNFRSF21, TNFRSF25, TNFSF10, TNFSF14, TNK2, TOM1L2, TOMM40, TP53, TP73, TPH1, TPI1, TPM2, TPM3, TPO, TPP1, TPPP, TPT1, TRAF3, TRAF5, TREM1, TREM2, TREX1, TRH, TRHR, TRIM35, TRIM47, TRIM71, TRIM9, TRIT1, TRPC5, TRPM6, TRPM7, TRPV1, TSC2, TSHB, TSHR, TSPO, TST, TTBK2, TTR, TUBB3, TYR, TYRO3, TYROBP, UBAP1, UBAP2, UBE2D1, UBE2D2, UBE2E3, UBE2L3, UBN1, UBQLN1, UCHL1, UCHL3, UCN, UCP1, UCP2, UFD1, UNC13A, UNG, UQCRB, UQCRQ, USH1G, USP1, USP9X, USPL1, UTS2, VAMP2, VAPB, VAV3, VCAM1, VCP, VDR, VGF, VHL, VIM, VIP, VIT, VLDLR, VPS13A, VTN, VWF, WASHC5, WDFY3, WNT10A, WNT3, WRN, WWC1, XDH, XK, XRCC1, XRCC5, YWHAE, YWHAG, YWHAH, YWHAZ, ZAP70, ZBTB20, ZDHHC23, ZMYM2, ZNF175, ZNF331

Column: 1479-5876-11-177-S8.xls-Blatt1-PLCB1
Caption: (ca. 33%) have been already targeted by at least one drug out of which 1**8**  Additional file 8General analysis of the drug-target space in the core DHN model. Proteins in the core DHN model have been annotated with all non-dementia drugs that target them and supporting evidence from the literature reporting positive (highlighted in green), negative (highlighted in red), and neutral (highlighted in grey) effects on cognition or memory or learning. Description: Systematic analysis of the drug-target space in the core DHN model for off-target effects on dementia  Click here for file
Genes (61): AKT1, BRAF, BRCA1, CARM1, CCND1, CREB1, CREBBP, CRHR1, CSNK2A1, ELK1, EP300, ESR1, FOS, GNAI1, GNAO1, GNAQ, GRB2, GTF2E1, GTF2F1, HDAC2, HDAC3, HDAC4, HIF1A, HRAS, INSR, IRS1, JAK2, JUN, LEPR, MAP2K1, MAP2K2, MAPK1, MAPK3, MAPK8, MED1, MEF2C, NCOR2, NOS1, NR0B1, NRIP1, PDE3B, PIK3CA, PIK3R1, PLCG1, POLR2A, PRKACA, PRKCA, PTPN11, RAF1, RAP1A, RASA1, RPS6KB1, RXRA, RXRB, SHC1, SOCS3, SOS1, SRF, STAT3, TBP, THRB
